Paper: PMC10088143
Source: Rummagene, which extracts columns of genes from supplementary tables. Genes are given as human symbols even where the study used another organism, and not in the table's order.

Column: 13075_2023_Article_3044.nxml--Protein_name
Caption: Of the 1**3**  Top upregulated and downregulated serum proteins detected by a 1320-plex proteomic screenProtein nameC4b17-beta-HSD 1Phosphoglycerate mutase 1TFPTP-1CH2B2EPRKACALactoferrinCAPGAzurocidinFUT5PAPPASARP-2MMP-12GlucagonC5aTFF1CRP6-Phosphogluconate dehydrogenaseSAA
Genes (7): FCN1, C6, C5, CRP, C9, FUT5, LBP

Column: 13075_2023_Article_3044.nxml--Diagnostic_biomarkers_AS_vs_healthy_control
Genes (11): MMP12, SFRP1, CRP, CAPG, PRKACA, TF, FUT5, PTPN6, C5, TFF1, PAPPA
